Source: Rummagene, which extracts columns of genes from supplementary tables. Genes are given as human symbols even where the study used another organism, and not in the table's order.

Genes (1435): A4GNT, AADAT, AAMP, AANAT, AAR2, AARS1, AASDHPPT, AASS, ABAT, ABCB7, ABCC1, ABCE1, ABCF2, ABCF3, ABCG2, ABHD11, ABHD13, ABT1, ABTB1, ACAA1, ACAT1, ACER3, ACO2, ACOD1, ACOT8, ACP1, ACSF3, ACTR5, ACTR6, ACTR8, ADCK2, ADHFE1, ADI1, ADK, ADRM1, AFG1L, AFG2A, AFG3L2, AGL, AGXT, AHSA1, AIFM2, AIMP1, AK2, ALAD, ALDH18A1, ALDH5A1, ALG12, ALG14, ALG2, ALG5, ALG6, ALG8, ALG9, ALLC, AMD1, AMT, ANAPC1, ANAPC10, ANAPC5, ANKZF1, AP2M1, AP2S1, AP3D1, APEX2, APIP, APTX, ARCN1, ARFGAP1, ARFRP1, ARL1, ARMC3, ARMC8, ARPC2, ARV1, ASCC3, ASH2L, ASL, ASMTL, ASNS, ASNSD1, ASPG, ATE1, ATG12, ATG3, ATG5, ATIC, ATM, ATOX1, ATP13A1, ATP23, ATP5F1A, ATP5F1B, ATP5F1C, ATP5F1D, ATP5IF1, ATP5MG, ATP5PB, ATP6V0B, ATP6V0C, ATP6V1A, ATP6V1D, ATP6V1H, ATPAF1, ATPAF2, ATR, ATXN10, ATXN7L3, AVL9, BBS1, BCCIP, BCS1L, BDP1, BECN1, BET1, BIN3, BLMH, BLTP2, BMS1, BRAP, BRF1, BRIX1, BSDC1, BTAF1, BUD13, BUD23, BUD31, BYSL, C2orf76, C5orf63, CAD, CAPN7, CAPZB, CARD9, CARNMT1, CARS1, CAT, CBS, CCDC25, CCNC, CCNH, CCT2, CCT3, CCT4, CCT5, CCT7, CCT8, CD2BP2, CDA, CDC123, CDC16, CDC23, CDC40, CDC45, CDC5L, CDC6, CDC7, CDC73, CDIPT, CDK7, CDK9, CEBPZ, CETN3, CFDP1, CHAF1A, CHAF1B, CHCHD4, CHCHD5, CHCHD7, CHEK1, CHEK2, CHKA, CHMP3, CHMP5, CHMP6, CHMP7, CHTF18, CHURC1-FNTB, CIAO1, CIAO2B, CKAP5, CLINT1, CLP1, CLPB, CLPX, CLUH, CMBL, CMPK1, CNIH4, CNOT1, CNOT2, CNOT3, CNOT4, CNOT9, COA4, COA5, COASY, COG2, COG3, COG4, COG6, COPA, COPB1, COPB2, COPE, COPS5, COQ2, COQ3, COQ4, COQ5, COQ6, COQ7, COQ9, COX10, COX15, COX17, COX4I1, COX5A, COX5B, CPOX, CPSF1, CPSF2, CPSF3, CPT2, CRLS1, CRNKL1, CRYM, CS, CSE1L, CSTF3, CTDNEP1, CTDP1, CTH, CTNS, CTSA, CTU1, CTU2, CWC15, CWC22, CWF19L1, CWH43, CXXC1, CYC1, CYP51A1, CYSTM1, CZIB, DAD1, DAP3, DARS1, DARS2, DBNL, DBR1, DCAF13, DCAF7, DCAKD, DCP2, DCPH1, DCPS, DCTD, DDI1, DDX10, DDX18, DDX24, DDX27, DDX31, DDX46, DDX49, DDX51, DDX54, DDX55, DDX56, DENR, DEPDC5, DHDDS, DHODH, DHPS, DHX15, DHX37, DHX38, DHX8, DIMT1, DIS3, DKC1, DLAT, DLD, DLST, DMAP1, DMC1, DMTF1, DNA2, DNAJA3, DNAJC1, DNAJC2, DNAJC21, DNAJC3, DNM1L, DNPEP, DNTTIP2, DOHH, DOLK, DOLPP1, DOT1L, DPAGT1, DPH1, DPH2, DPH5, DPH6, DPH7, DPM1, DPY30, DR1, DRAP1, DRG1, DRG2, DSCC1, DSPP, DTD1, DUS1L, DUS2, DUS3L, DUS4L, DUSP12, DUT, EARS2, EBNA1BP2, ECPAS, EDC3, EDF1, EEF1AKMT1, EEF2, EFL1, EFTUD2, EIF2A, EIF2AK4, EIF2B1, EIF2B2, EIF2B3, EIF2B4, EIF2B5, EIF2D, EIF2S1, EIF3A, EIF3B, EIF3G, EIF3I, EIF3J, EIF4A3, EIF4B, EIF5, EIF5B, ELAC2, ELOF1, ELP1, ELP2, ELP3, ELP4, ELP5, EMC1, EMC2, EMC3, EMC4, EMC6, EMG1, ENDOG, ENOPH1, ENY2, EPRS1, ERCC1, ERCC2, ERCC3, ERCC4, ERCC5, ERCC8, ERG28, ERGIC2, ERGIC3, ESD, ESF1, ESPL1, ETF1, ETFA, ETFB, ETFDH, EXO1, EXO5, EXOC2, EXOC3, EXOC4, EXOC5, EXOC7, EXOC8, EXOSC1, EXOSC10, EXOSC2, EXOSC3, EXOSC4, EXOSC5, EXOSC9, FA2H, FAAH, FAHD1, FANCM, FARS2, FARSA, FARSB, FBL, FBXO9, FBXW7, FCF1, FDFT1, FDX1, FDXR, FECH, FEN1, FGGY, FH, FHIT, FIG4, FIP1L1, FKBP1A, FKBP2, FLAD1, FLCN, FNTA, FPGS, FTSJ1, FTSJ3, FXN, FZR1, G6PD, GALE, GALK2, GAMT, GAR1, GARS1, GART, GATB, GBE1, GBF1, GCH1, GCLC, GCN1, GDA, GET1, GFM1, GFM2, GGPS1, GID4, GID8, GINS1, GINS2, GINS3, GINS4, GLIPR2, GLO1, GLRX2, GLRX5, GLUL, GMPPB, GMPS, GNL2, GNPNAT1, GOSR1, GOSR2, GOT2, GPATCH11, GPCPD1, GPI, GPKOW, GPN2, GPN3, GRWD1, GSR, GSS, GTF2A1, GTF2A2, GTF2B, GTF2E1, GTF2F2, GTF2H1, GTF2H3, GTF3C3, GTF3C5, GTPBP3, GTPBP4, GUF1, GUK1, H1-0, HAAO, HACL1, HACL2, HASPIN, HAT1, HCCS, HDDC2, HDHD3, HDHD5, HDLBP, HEATR1, HELLS, HEMK1, HEMK2, HGS, HID1, HIGD2A, HIKESHI, HIRA, HLCS, HLTF, HMCES, HMGCR, HSCB, HSD17B4, HSPA9, HTATIP2, HTATSF1, HUWE1, HYOU1, IAH1, IARS2, IBA57, ICMT, IDE, IDH3A, IDNK, IDO1, IGHMBP2, IMMP1L, IMMP2L, IMP3, IMP4, INO80, INO80C, IPO11, ISCA2, ISCU, IST1, ISYNA1, ITPA, IWS1, JAZF1, KARS1, KAT5, KDSR, KIF11, KIN, KLHDC4, KMO, KMT2D, KPNB1, KRI1, KRR1, KYAT1, KYNU, LARS1, LARS2, LAS1L, LDAH, LDHD, LENG8, LEO1, LEPROTL1, LIAS, LIG1, LIG4, LIPT1, LIPT2, LNPK, LRPPRC, LSG1, LSM1, LSM3, LSM4, LSM5, LSM6, LSM7, LSS, LTA4H, LTO1, LTV1, LYAR, LYRM7, MAD1L1, MAD2L1, MAEA, MAN2C1, MAP3K4, MAPK7, MARCHF6, MARS1, MCM10, MCM2, MCM3, MCM3AP, MCM4, MCM5, MCM6, MCM7, MCTS2, MDH2, MDN1, MEAF6, MECR, MED10, MED14, MED15, MED21, MED31, MED6, MED7, METAP1, METAP2, METTL1, METTL14, METTL18, MGLL, MGMT, MIMS2, MINPP1, MIOS, MIPEP, MLH1, MLH3, MLST8, MMP24OS, MMS19, MNAT1, MND1, MOCS3, MOGS, MON2, MOSPD2, MPC2, MPHOSPH10, MPI, MRE11, MRI1, MRM2, MRPL1, MRPL11, MRPL13, MRPL15, MRPL16, MRPL17, MRPL19, MRPL2, MRPL22, MRPL27, MRPL28, MRPL3, MRPL32, MRPL34, MRPL36, MRPL4, MRPL40, MRPL43, MRPL44, MRPL47, MRPL49, MRPL54, MRPL58, MRPS10, MRPS12, MRPS14, MRPS15, MRPS16, MRPS18C, MRPS2, MRPS35, MRPS7, MRPS9, MRS2, MRTO4, MSH2, MSH3, MSH4, MSH6, MSMO1, MSRA, MSTO1, MTAP, MTFMT, MTG1, MTHFR, MTHFS, MTIF2, MTO1, MTREX, MTRFR, MTX1, MUS81, MVD, MVK, MYBBP1A, MYG1, N4BP2, NAA20, NAA25, NAA30, NAA35, NAA40, NAA50, NADSYN1, NAE1, NAF1, NAGS, NALCN, NANP, NAPEPLD, NARS1, NARS2, NAT10, NAXE, NCAPD2, NCAPG, NCAPH, NCBP1, NCS1, NDC80, NDUFAB1, NEDD8, NEK2, NEMF, NFU1, NFX1, NFYA, NFYC, NGB, NGDN, NGLY1, NHP2, NIP7, NIPBL, NIT1, NIT2, NLE1, NMD3, NOC3L, NOC4L, NOL10, NOL6, NOL9, NOM1, NOP10, NOP14, NOP2, NOP53, NOP56, NOP58, NPEPPS, NPLOC4, NPRL2, NSA2, NSDHL, NSF, NSMCE1, NSMCE2, NSUN2, NT5E, NTHL1, NTMT1, NUBP1, NUBP2, NUCLEOLIN, NUDT5, NUDT7, NUF2, NUP107, NUP133, NUP153, NUP155, NUP188, NUP205, NUP35, NUP54, NUP58, NUP93, NUP98, NUTF2, NVL, OAT, OGFOD1, OGG1, OLA1, OMA1, OPLAH, ORC1, ORC2, ORC3, ORC4, ORC5, OSGEP, OSGEPL1, OTC, OXA1L, OXSM, PAAF1, PABPN1, PAF1, PAFAH1B1, PAICS, PAK1IP1, PAN2, PAN3, PANK4, PARL, PARS2, PASK, PBDC1, PBLD, PBRM1, PC, PCF11, PCID2, PCNA, PCSK7, PCSK9, PDCD11, PDCD5, PDHB, PDIA6, PDPK1, PDSS1, PDXK, PEMT, PEPD, PES1, PEX1, PEX10, PEX13, PEX14, PEX19, PEX2, PEX3, PEX6, PEX7, PFAS, PFDN1, PFDN2, PFDN4, PFDN5, PFN4, PGAP3, PGGT1B, PGLS, PGM3, PGS1, PHF12, PHF5A, PHGDH, PI4KB, PIF1, PIGA, PIGB, PIGF, PIGG, PIGH, PIGK, PIGL, PIGM, PIGO, PIGP, PIGQ, PIGS, PIGT, PIGU, PIGV, PIGZ, PIH1D1, PIK3C3, PIKFYVE, PIN1, PITRM1, PLAA, PLPBP, PLPP5, PLRG1, PM20D1, PMPCA, PMS2, PNKP, PNO1, PNPO, POLA1, POLA2, POLD1, POLD2, POLE, POLE2, POLE3, POLG, POLR1A, POLR1B, POLR1C, POLR1E, POLR1F, POLR1H, POLR2A, POLR2B, POLR2C, POLR2D, POLR2E, POLR2F, POLR2G, POLR2H, POLR2I, POLR2L, POLR3A, POLR3B, POLR3C, POLR3D, POLR3E, POLR3F, POLR3H, POLR3K, POMP, POMT1, POMT2, POP1, POP4, POP5, POR, PPAN, PPAT, PPCDC, PPCS, PPID, PPOX, PPP1R7, PPP4C, PPP5C, PPP6C, PRDX5, PRKCSH, PRMT5, PRPF18, PRPF19, PRPF31, PRPF38A, PRPF39, PRPF4, PRPF6, PRPF8, PSMA1, PSMA2, PSMA3, PSMA4, PSMA5, PSMA6, PSMA7, PSMB1, PSMB2, PSMB4, PSMC2, PSMC3IP, PSMC4, PSMC5, PSMD1, PSMD11, PSMD13, PSMD14, PSMD2, PSMD3, PSMD6, PSMD7, PSMD9, PSME4, PSMG2, PSPH, PTCD1, PTGES3L-AARSD1, PTPA, PTPRA, PTRH1, PTRH2, PUDP, PUM3, PUS1, PUS3, PUS7, PWP1, QARS1, QPRT, RAB43, RAB7A, RABAC1, RABEPK, RABGEF1, RABGGTA, RABGGTB, RABIF, RAD1, RAD17, RAD18, RAD50, RAD51, RAD52, RAD54L, RAE1, RALBP1, RAN, RANGAP1, RANGRF, RARS2, RBBP5, RBBP6, RBKS, RBM19, RBM22, RBM28, RBX1, RCC1, RCE1, RCL1, RER1, REV1, REV3L, REXO2, RFC1, RFC2, RFC3, RFC4, RFC5, RFK, RFT1, RGN, RIC1, RICTOR, RIDA, RINT1, RIOK1, RIOK2, RMND1, RNASEH1, RNASEH2A, RNASET2, RNF10, RNF14, RNGTT, RNMT, ROMO1, RPA1, RPAP1, RPAP2, RPF1, RPIA, RPL11, RPL13, RPL18, RPL23, RPL24, RPL27, RPL27A, RPL30, RPL34, RPL35A, RPL37, RPL38, RPL8, RPN1, RPN2, RPP30, RPS13, RPS14, RPS19, RPS20, RPS24, RPS27A, RPS3, RPS6, RPS9, RPTOR, RPUSD2, RRM1, RRP12, RRP15, RRP36, RRP9, RRS1, RSL1D1, RTF1, RTN4IP1, RUVBL1, RUVBL2, RWDD1, SAE1, SAMM50, SARS1, SARS2, SART1, SART3, SBDS, SC5D, SCFD1, SCYL2, SDHA, SDHAF2, SDHAF4, SDHB, SEC13, SEC61G, SEC62, SEC63, SEH1L, SELENOO, SERGEF, SERP1, SETD2, SETD3, SETD4, SETD6, SETX, SF1, SF3A1, SF3A2, SF3B1, SF3B2, SF3B4, SFT2D3, SFXN5, SGF29, SGPL1, SH3YL1, SHPRH, SHQ1, SIGMAR1, SIL1, SIRT1, SKIC8, SLC10A7, SLC12A9, SLC25A1, SLC25A16, SLC25A19, SLC25A20, SLC25A21, SLC25A26, SLC25A3, SLC25A32, SLC25A38, SLC26A11, SLC2A13, SLC30A1, SLC31A1, SLC33A1, SLC35E1, SLC35F5, SLC35G1, SLC35H1, SLC38A11, SLC39A9, SLC3A1, SLC66A1, SLC66A2, SLC67A2, SLC7A6OS, SLC9D1, SLU7, SMARCAD1, SMC2, SMC3, SMC4, SMC6, SMPD2, SMYD5, SNF8, SNIP1, SNRPD1, SNRPD3, SNRPF, SNRPG, SNU13, SNW1, SNX1, SNX8, SOD1, SPCS1, SPCS3, SPO11, SPTLC1, SQLE, SRF, SRM, SRP14, SRP19, SRP54, SRP68, SRPRB, SRR, SRRD, SSB, SSBP1, SSRP1, STIP1, STK16, STX16, STX18, STX5, STX8, SUCLA2, SUCLG1, SUCO, SUGT1, SUPT16H, SUPT6H, SUPV3L1, SURF6, SWT1, SYF2, SYMPK, TACO1, TADA3, TAF10, TAF12, TAF2, TAF6, TAFAZZIN, TALDO1, TAMM41, TANGO2, TANGO6, TAPT1, TARBP1, TATDN1, TBC1D20, TBC1D5, TBCA, TBCB, TBCD, TBL3, TCF25, TDP1, TELO2, TERT, TEX10, TEX11, TEX2, TEX261, TFIP11, TGS1, THADA, THEM6, THG1L, THOC2, TIGAR, TIMELESS, TIMM10, TIMM13, TIMM21, TIMM22, TIMM44, TIMM50, TIMM9, TIPIN, TIPRL, TKFC, TLCD4, TMCO4, TMED2, TMEM115, TMEM165, TMEM167A, TMEM170A, TMEM205, TMEM208, TMEM33, TMEM64, TMEM97, TMF1, TOMM20, TOMM22, TOMM70, TOP3A, TOPBP1, TP53RK, TPR, TRAPPC1, TRAPPC10, TRAPPC3, TRAPPC5, TRAPPC8, TRAPPC9, TREH, TRIP12, TRIP13, TRIP4, TRIT1, TRMT10A, TRMT11, TRMT13, TRMT44, TRMT5, TRMT6, TRMT61A, TRMU, TRNAU1AP, TRNT1, TRPT1, TSEN2, TSEN34, TSEN54, TSR1, TSR2, TSR3, TTC27, TTI1, TTK, TUBGCP2, TWF1, TYMS, TYW2, TYW3, UAP1, UBA1, UBA2, UBA3, UBAC2, UBE2C, UBE2H, UBE2I, UBE2J2, UBE2K, UBE3D, UBE4B, UBXN6, UBXN7, UFD1, UGP2, UMPS, UNC50, UNG, UPF1, UPF2, UPRT, UQCC1, UQCRH, UQCRQ, URB1, URM1, UROD, UROS, USE1, USP10, USP14, USP30, USP39, USP7, UTP11, UTP15, UTP18, UTP20, UTP23, UTP25, UTP3, UTP4, UTP6, VAC14, VAMP4, VBP1, VCP, VMA22, VPS11, VPS18, VPS25, VPS28, VPS29, VPS35, VPS36, VPS41, VPS45, VPS53, VPS54, VPS8, VTA1, VTI1A, WARS1, WARS2, WDR1, WDR12, WDR18, WDR24, WDR26, WDR3, WDR33, WDR36, WDR4, WDR43, WDR44, WDR48, WDR55, WDR59, WDR6, WDR74, WDR75, WDR76, WDR83OS, WDR89, WRNIP1, XAB2, XBP1, XPA, XPC, XPO1, XPO5, XPOT, XPR1, XRCC3, XRCC5, XRN1, XRN2, XYLB, YARS1, YARS2, YEATS4, YIPF6, YJU2, YKT6, YME1L1, YOD1, YWHAE, ZC3H14, ZC3H15, ZCCHC7, ZDHHC17, ZDHHC4, ZFAND1, ZMAT2, ZMPSTE24, ZMYND19, ZNF593, ZNF598, ZNF622, ZNHIT1, ZNHIT6, ZPR1
Column: pgen.0020170.st005.xls-test4-Unnamed_3
Caption: humans yielded orthologs for 60% (565/935) of the proteins in the yeast mitochondrial system (**Table S5**)  Human Orthologs and Disease Gene Orthologs for the Full Yeast Genome(1.4 MB XLS)  Click here for additional data file

Genes (213): ABAT, ABCB7, ABCC6, ACAA1, ACAT1, AGL, AGXT, AHCY, AKT2, ALAD, ALAS2, ALDH2, ALDH3A2, ALDH4A1, ALDH5A1, ALG6, ALPL, AMPD1, AMT, AP1B1, AP3B1, ARG1, ARHGAP6, ASS1, ATM, ATP2C1, ATP5MC1, ATP6V1B1, ATXN10, AURKA, BUD23, CAT, CBS, CHAT, CHEK2, CLCN5, CLTCL1, CPOX, CPT2, CTH, CTNS, CTSA, CYB5A, CYB5R3, DDX6, DKC1, DLAT, DLD, DPM1, DSPP, DYRK1A, EIF2B1, EIF2B2, EIF2B3, EIF2B4, EIF2B5, ELOVL4, ELP1, EPS15, ERCC2, ERCC3, ERCC4, ERCC5, ERCC8, ETFA, ETFB, ETFDH, EXOSC10, FBL, FBP1, FECH, FH, FHIT, FOLH1, FXN, G6PD, GALE, GAMT, GBE1, GCH1, GCK, GCLC, GCSH, GGT1, GLUD1, GNAT1, GPI, GSS, GYS2, HIRA, HLCS, HMGCL, HSD17B3, IMPA1, KDSR, LIG1, LIG4, LIPA, MAT1A, MLH1, MLH3, MPI, MRE11, MSH2, MSH6, MTHFD1, MTHFR, MVK, NPC1, NSDHL, NT5E, NUP98, OAT, OGG1, OTC, PAFAH1B1, PAK3, PC, PCBD1, PCNA, PDHA1, PDHB, PEMT, PEPD, PEX1, PEX10, PEX12, PEX13, PEX2, PEX3, PEX5, PEX6, PEX7, PFKM, PGAM2, PGK1, PHB1, PHGDH, PICALM, PIGA, PKLR, PMM2, PMS2, POLG, PPOX, PPP2R1B, PPP2R2B, PRKAG2, PRKAR1A, PRODH, PRPS1, PTEN, PTPN12, RAD51, RASA1, RCC1, RHAG, RPP30, RPS19, RRM1, RRM2, SBDS, SC5D, SDHA, SDHC, SEM1, SLC16A1, SLC25A13, SLC25A15, SLC25A16, SLC25A19, SLC25A20, SLC25A4, SLC3A1, SLC4A1, SMARCB1, SMPD1, SNRNP70, SNRPD1, SNRPD2, SNRPD3, SNRPN, SOD1, SP100, SPAST, SPTLC1, SSB, STX1A, SURF1, TAFAZZIN, TALDO1, TERT, TGFBI, TIMM8A, TKT, TPI1, TPM3, TPR, TRAPPC10, UAP1, UBE3A, UCHL3, UFD1, UGT1A6, UMPS, UROD, UROS, WAS, XPA, XPC, XRCC3, XRCC5, ZDHHC2
Column: pgen.0020170.st005.xls-test4-Unnamed_4

Genes (62): ABAT, ABCB7, ABCD1, ACAT1, ACSL1, ACSL4, AGXT, ALAS2, ALDH2, ALDH5A1, AMT, ATP7B, ATPAF2, AUH, BCS1L, COX10, CPOX, CPT2, CYB5A, CYB5R3, DLAT, DLD, ETFA, ETFB, ETFDH, FECH, FH, FXN, GLUD1, GPD2, HLCS, HMGCL, HMGCS2, HSPD1, LRPPRC, MFN2, MTHFD1, NAGS, OAT, OGG1, OTC, PC, PDHA1, PDHB, PHB1, POLG, PPOX, PRODH, PUS1, SDHA, SDHB, SDHC, SLC25A13, SLC25A15, SLC25A16, SLC25A19, SLC25A20, SLC25A4, SPAST, TAFAZZIN, TIMM8A, UROS
Column: pgen.0020170.st005.xls-test4-Unnamed_5

Genes (1128): AADAT, AAMP, AANAT, AAR2, AARS1, AASDHPPT, AASS, AATF, ABAT, ABCB7, ABCC1, ABCE1, ABCF2, ABCF3, ABCG2, ABHD11, ABT1, ABTB1, ACAA1, ACAT1, ACER3, ACO2, ACOT8, ACP1, ACTR6, ACTR8, ADA, ADAT2, ADCK2, ADHFE1, ADK, ADRM1, ADSL, AFG1L, AFG2A, AFG3L2, AGL, AGXT, AHSA1, AIMP1, AK2, ALAD, ALDH18A1, ALDH5A1, ALG12, ALG2, ALG3, ALG5, ALG6, ALG8, ALG9, ALLC, AMD1, AMT, ANAPC1, ANAPC5, AP2M1, AP2S1, AP3D1, APEX2, APRT, APTX, ARCN1, ARFGAP1, ARFRP1, ARL1, ARMC3, ARPC2, ASCC3, ASH2L, ASL, ASMTL, ASNS, ATE1, ATG12, ATG5, ATG7, ATIC, ATM, ATOX1, ATP13A1, ATP5F1A, ATP5F1B, ATP5F1C, ATP5F1D, ATP5IF1, ATP5PB, ATP5PO, ATP6V0B, ATP6V0C, ATP6V1A, ATP6V1D, ATP6V1H, ATPAF1, ATPAF2, ATR, BCCIP, BCS1L, BDP1, BECN1, BET1, BIN3, BLM, BLMH, BMS1, BOP1, BRAP, BRF1, BTAF1, BUD23, BYSL, CAD, CAPN7, CAPZB, CARNMT1, CARS1, CAT, CBS, CCNC, CCNH, CCT2, CCT3, CCT4, CCT5, CCT7, CCT8, CD2BP2, CDA, CDC123, CDC16, CDC23, CDC40, CDC45, CDC5L, CDC6, CDC7, CDC73, CDIPT, CDK7, CDK9, CEBPZ, CETN3, CFDP1, CHAF1A, CHAF1B, CHCHD4, CHCHD5, CHCHD7, CHEK1, CHEK2, CHTF18, CLPX, CNOT2, CNOT3, CNOT4, CNOT9, COASY, COG2, COG3, COG4, COG6, COG8, COPA, COPB1, COPB2, COPE, COPS5, COQ3, COQ4, COQ6, COQ7, COX10, COX15, COX17, COX4I1, COX5A, COX5B, CPOX, CPSF1, CPSF2, CPSF3, CPT2, CRLS1, CRNKL1, CRYM, CS, CSE1L, CSNK2B, CSTF3, CTDNEP1, CTDP1, CTH, CTNS, CTR9, CTSA, CWF19L1, CXXC1, CYC1, CYP51A1, DAD1, DAP3, DARS1, DBNDD2, DBR1, DCLRE1A, DCPH1, DCTD, DCTN1, DDOST, DDX10, DDX18, DDX24, DDX27, DDX31, DDX46, DDX47, DDX49, DDX51, DDX52, DDX54, DDX55, DDX56, DENR, DHDDS, DHODH, DHPS, DHX15, DHX16, DHX37, DHX38, DHX8, DKC1, DLAT, DLD, DLST, DMAP1, DMC1, DMTF1, DNA2, DNAJA3, DNAJC1, DNAJC2, DNAJC3, DNM1L, DNPEP, DOLK, DOLPP1, DOT1L, DPAGT1, DPH1, DPH2, DPH7, DPM1, DR1, DRAP1, DRG1, DRG2, DSPP, DUSP12, DUT, DXO, DYNC1H1, EBNA1BP2, EDF1, EEF1G, EEF2, EIF2AK4, EIF2B1, EIF2B2, EIF2B3, EIF2B4, EIF2B5, EIF2S1, EIF3A, EIF3B, EIF3G, EIF3I, EIF3J, EIF4A3, EIF4B, EIF5, EIF5B, EIF6, ELAC2, ELP1, ELP2, ELP3, ELP4, EMC2, ENDOG, EPRS1, ERCC1, ERCC2, ERCC3, ERCC4, ERCC5, ERCC8, ERG28, ERGIC3, ESD, ESF1, ESPL1, ETF1, ETFA, ETFB, ETFDH, EXO1, EXOC2, EXOC3, EXOC4, EXOC5, EXOC7, EXOC8, EXOSC10, EXOSC9, FA2H, FAAH, FARS2, FARSA, FARSB, FBL, FBXO9, FBXW7, FCF1, FDFT1, FDX1, FDXR, FECH, FEN1, FH, FHIT, FIG4, FIP1L1, FIS1, FITM2, FKBP2, FNDC3A, FNTA, FNTB, FPGS, FTSJ1, FTSJ3, FXN, G6PD, GALE, GALK2, GALT, GAMT, GAR1, GART, GATB, GBE1, GBF1, GCH1, GCLC, GCN1, GDA, GET1, GET3, GET4, GGPS1, GID8, GLDC, GLIPR2, GLO1, GLRX2, GLRX5, GLUL, GMPS, GNPNAT1, GOSR1, GOSR2, GOT2, GPAA1, GPI, GPN1, GRWD1, GSR, GSS, GTF2A1, GTF2A2, GTF2B, GTF2E1, GTF2E2, GTF2F2, GTF2H1, GTF2H3, GTF2H4, GTF3C3, GTF3C5, GTPBP3, GTPBP4, GUK1, H1-0, HAAO, HARS2, HAT1, HCCS, HDDC2, HDHD5, HDLBP, HELLS, HEMK2, HGS, HID1, HIRA, HLCS, HLTF, HMBS, HMGCR, HSD17B4, HSPA9, HTATIP2, HTATSF1, HYOU1, IARS1, ICMT, IDE, IDH3A, IDO1, IGHMBP2, IMMP2L, IMP3, INPP5F, IPO11, IPO4, IPO9, ISCA2, ITPA, KARS1, KAT5, KDSR, KIF11, KIFC1, KIN, KMO, KPNB1, KRR1, KYAT1, KYNU, LARS1, LARS2, LDHD, LENG8, LEPROTL1, LGTN, LIAS, LIG1, LIG4, LIPT1, LNPK, LONP1, LRPPRC, LSM1, LSM2, LSM3, LSM4, LSM5, LSM6, LSM7, LSS, LTA4H, LTN1, LTO1, LTV1, LYRM4, MAD1L1, MAD2L1, MAEA, MAN2C1, MAP3K4, MAPK7, MCM10, MCM2, MCM3, MCM3AP, MCM4, MCM5, MCM6, MCM7, MCTS1, MDH2, MDN1, MED14, MED15, MED21, MED6, MED7, METAP1, METAP2, METTL1, MGLL, MGMT, MIMS2, MINPP1, MIPEP, MLH1, MLH3, MMS19, MNAT1, MOCS3, MOSPD2, MPHOSPH10, MPI, MRE11, MRM2, MRPL1, MRPL11, MRPL12, MRPL13, MRPL15, MRPL16, MRPL17, MRPL19, MRPL2, MRPL21, MRPL22, MRPL23, MRPL27, MRPL28, MRPL3, MRPL32, MRPL33, MRPL34, MRPL36, MRPL4, MRPL40, MRPL44, MRPL46, MRPL47, MRPL49, MRPL54, MRPL58, MRPS10, MRPS12, MRPS14, MRPS15, MRPS16, MRPS18C, MRPS2, MRPS35, MRPS6, MRPS7, MRPS9, MRS2, MRTO4, MSH2, MSH3, MSH4, MSH5, MSH6, MSMO1, MSRA, MT-ATP6, MT-CO1, MT-CO2, MT-CO3, MT-CYB, MTAP, MTHFR, MTHFS, MTIF2, MTO1, MTOR, MTX1, MUS81, MVD, MVK, MYBBP1A, MYG1, NAE1, NALCN, NANP, NARS1, NAXE, NCAPH, NCBP1, NCS1, NDC80, NDUFAB1, NEDD8, NEK2, NEMF, NF1, NFS1, NFU1, NFX1, NFYA, NFYC, NGB, NGDN, NGLY1, NHP2, NIF3L1, NIT1, NOL6, NOM1, NOP10, NOP14, NOP53, NOP56, NOP9, NPEPPS, NPRL2, NSF, NT5E, NTHL1, NUBP1, NUBP2, NUCLEOLIN, NUDT5, NUF2, NUP107, NUP133, NUP153, NUP155, NUP54, NUP58, NUP93, NUP98, NUTF2, NVL, OAT, OGG1, OPLAH, ORC1, ORC2, ORC3, ORC4, ORC5, OSGEP, OSGEPL1, OTC, OXA1L, PABPN1, PAFAH1B1, PAICS, PAK1IP1, PAN2, PANK4, PARL, PASK, PC, PCNA, PCSK7, PCSK9, PDCD11, PDCD5, PDHB, PDIA6, PDPK1, PDSS1, PEMT, PEPD, PES1, PEX1, PEX10, PEX13, PEX14, PEX2, PEX3, PEX6, PEX7, PFAS, PFDN1, PFDN2, PFDN4, PFDN5, PFDN6, PFN4, PGGT1B, PGLS, PGM3, PHF12, PHF5A, PHGDH, PI4KB, PIGA, PIGB, PIGF, PIGH, PIGK, PIGL, PIGM, PIGN, PIGO, PIGP, PIGQ, PIGS, PIGT, PIGU, PIGW, PIK3C3, PIK3R4, PIKFYVE, PIN1, PISD, PITRM1, PLAA, PLPBP, PLRG1, PMPCA, PNKP, POLA1, POLD1, POLD2, POLE, POLE2, POLE3, POLG, POLR1A, POLR1B, POLR1C, POLR1H, POLR2A, POLR2B, POLR2C, POLR2D, POLR2E, POLR2F, POLR2G, POLR2H, POLR2I, POLR2L, POLR3D, POLR3F, POLR3K, POMP, POMT1, POMT2, POP1, POP4, POP5, POR, PPAN, PPAT, PPID, PPOX, PPP1R7, PPP4C, PPP5C, PPP6C, PRC1, PRDX5, PRKCSH, PRMT5, PRPF18, PRPF19, PRPF31, PRPF39, PRPF4, PRPF6, PRPF8, PSMA1, PSMA2, PSMA3, PSMA4, PSMA5, PSMA6, PSMA7, PSMB1, PSMB2, PSMB4, PSMC2, PSMC4, PSMC5, PSMD1, PSMD11, PSMD12, PSMD13, PSMD14, PSMD2, PSMD3, PSMD7, PSMD9, PSME4, PSMG2, PSPH, PTPA, PUDP, PUM3, PUS1, PWP2, QPRT, RABAC1, RABGEF1, RABGGTA, RABGGTB, RABIF, RACK1, RAD1, RAD17, RAD18, RAD50, RAD51, RAD52, RAD54B, RAD54L, RAE1, RALBP1, RAN, RANGAP1, RARS2, RBBP5, RBBP6, RBKS, RBM19, RBX1, RCC1, RCE1, RCL1, REV1, REV3L, RFC1, RFC2, RFC3, RFC4, RFC5, RGN, RIC1, RIOK1, RIOK2, RMND1, RNASEH1, RNASEH2A, RNASET2, RNF10, RNF14, RNGTT, RNMT, ROMO1, RPA1, RPAP1, RPIA, RPL11, RPL13, RPL18, RPL23, RPL24, RPL27, RPL27A, RPL30, RPL34, RPL35A, RPL37, RPL37A, RPL38, RPL41, RPL8, RPN1, RPN2, RPP21, RPP30, RPS13, RPS14, RPS19, RPS20, RPS24, RPS27A, RPS29, RPS3, RPS6, RPS9, RRM1, RRP12, RRP36, RRP9, RRS1, RTF1, RTN4IP1, RUVBL1, RUVBL2, RWDD1, SARS2, SART1, SART3, SBDS, SC5D, SCAMP4, SDHA, SDHAF3, SDHAF4, SDHB, SDHD, SEC13, SEC22B, SEC61G, SEC62, SEC63, SETD4, SF1, SF3A1, SF3A2, SF3B1, SF3B2, SF3B3, SF3B4, SFXN5, SGPL1, SH3YL1, SHPRH, SIGMAR1, SIRT1, SKIC2, SKIC3, SLC12A9, SLC25A1, SLC25A16, SLC25A19, SLC25A20, SLC25A21, SLC25A26, SLC25A3, SLC26A11, SLC2A13, SLC30A1, SLC31A1, SLC33A1, SLC35B4, SLC35E1, SLC35F5, SLC35G1, SLC35H1, SLC39A9, SLC3A1, SLC66A1, SLC66A2, SLC9D1, SMARCAD1, SMC2, SMC3, SMC4, SMC5, SMC6, SMPD2, SMYD5, SNRPD1, SNRPD3, SNRPF, SNRPG, SNU13, SNX8, SOD1, SOD2, SPO11, SPOUT1, SPTLC1, SQLE, SRF, SRM, SRP14, SRP19, SRP54, SRP68, SRPRA, SRPRB, SRR, SRXN1, SSB, SSBP1, SSRP1, STIP1, STK16, STX16, STX18, STX5, STX8, SUCLA2, SUCLG1, SUCO, SUGT1, SUPT16H, SUPT4H1, SUPT5H, SUPT6H, SUPV3L1, SURF6, SWT1, SYMPK, TADA2A, TADA3, TAF10, TAF12, TAF13, TAF2, TAF6, TALDO1, TARBP1, TBC1D20, TBC1D5, TBCA, TBCB, TBCD, TBCE, TBL3, TDP1, TERT, TEX10, TEX11, TFIP11, TGS1, THADA, THOC2, TIGAR, TIMELESS, TIMM10, TIMM13, TIMM22, TIMM23, TIMM44, TIMM50, TIMM9, TMF1, TOMM20, TOMM22, TOMM7, TOMM70, TOP3A, TP53RK, TPK1, TPR, TRAPPC1, TRAPPC10, TRAPPC3, TRAPPC4, TRAPPC5, TRAPPC8, TREH, TRIP12, TRIP13, TRIP4, TRIT1, TRMT1, TRMT10A, TRMT11, TRMT5, TRNT1, TRRAP, TSEN34, TTK, TUBGCP2, TWF1, TYMS, UAP1, UBA1, UBA3, UBAC2, UBE2C, UBE2H, UBE2I, UBE2J2, UBE2K, UBE3D, UBE4B, UBXN6, UCKL1, UFD1, UGP2, UMPS, UNC50, UNG, UPF1, UPF2, UQCC1, UQCRH, URB1, URM1, UROD, UROS, USP10, USP14, USP30, USP39, USP7, UTP4, VAMP4, VBP1, VCP, VPS11, VPS18, VPS28, VPS29, VPS35, VPS36, VPS41, VPS45, VPS52, VPS54, VTA1, VTI1A, WARS1, WARS2, WDHD1, WDR1, WDR12, WDR18, WDR26, WDR3, WDR33, WDR36, WDR4, WDR46, WDR6, WRNIP1, XAB2, XBP1, XPA, XPC, XPO1, XPO5, XPOT, XPR1, XRCC3, XRCC5, XRN2, XYLB, YAE1, YARS1, YME1L1, YWHAE, ZCCHC7, ZDHHC4, ZMPSTE24, ZMYND19, ZNF593, ZNF598, ZNHIT1, ZPR1
Column: pgen.0020170.st005.xls-test4-Unnamed_6

Genes (20): AMT, CPOX, DLAT, DLD, ETFA, ETFB, ETFDH, FECH, FH, GLDC, MCCC1, MTHFD1, MTHFR, PDHA1, PDHB, PPOX, SDHA, SDHB, SDHC, SDHD
Column: pgen.0020170.st006.xls-Sheet1-Unnamed_2
Caption: displayed similar clinical manifestations according to the Online Mendelian Inheritance in Man (OMIM) database (**Table S6**)  Disease Symptoms of Selected Modules(360 KB XLS)  Click here for additional data file

Paper: PMC1617129
